Source: Rummagene, which extracts columns of genes from supplementary tables. Genes are given as human symbols even where the study used another organism, and not in the table's order.

Genes (22): ADRA1A, CPT1B, GRK2, GNAS, GNAI2, HNRNPD, PDHX, ADRB2, SLC8A1, PRKCB, ADCY5, AGTR1, SLC9A1, PLN, PDK4, RYR2, GNAQ, EDN1, CASQ2, CANX, PFKM, AGT
Column: v1.xml-Table_1-Pathway

Genes (18): ERF, TNNT2, TNNC1, IL6ST, MYL7, ACTA1, MYL2, IL6, NOS2, NPPA, MYH7, ACTC1, CSRP3, MYL3, CTF1, TNNI3, MYL4, NPPB
Column: v1.xml-Table_1-Gene_Name

Genes (13): RYR2, MYH6, PLN, MYL3, CPT1B, ATP2A2, NPPA, ADRB2, NPPB, PFKM, ADRB1, ADRA1A, PDHX
Column: v1.xml-Table_4-Unnamed_0

Paper: PMC7205443
